Paper: PMC7755158
Gene lists read by software from the paper's tables and supplementary files (Rummagene). Names were converted to human gene symbols, whatever the organism studied; row order is not kept.

Column: v1.xml-Table_I-Neuronal_ceroid_lipofuscinoses_type; v1.xml-Table_III-Neuronal_ceroid_lipofuscinoses_type1
Genes (13): CLN5 MFSD8 DNAJC5 CTSF CLN3 TPP1 KCTD7 GRN ATP13A2 PPT1 CLN8 CTSD CLN6
